Paper: PMC5909279
Source: Rummagene, which extracts columns of genes from supplementary tables. Genes are given as human symbols even where the study used another organism, and not in the table's order.

Column: 12931_2018_Article_768.nxml--Target
Caption: were obtained from MWG Eurofins (Ebersberg, Germany) and are shown in Table 1. Table **2**  Primary antibodies used in Western Blot analysis, Immunofluorescence and Proximity Ligation AssaysACTBCAPNS1CAV1COL6A1COL6A3CORO1CERK1ERp57FBLN1FKBP10FAKCDF4mouse IgGITGB1p-ERK1/2p-FAK Y397p-FAK Y566/577p-SrcSrcTLN1
Genes (11): CAPNS1, CAV1, COL6A1, COL6A2, COL6A3, CORO1C, DHX8, FKBP10, ITGB1, MAPK3, TLN1

Column: 12931_2018_Article_768.nxml--Abbreviation
Genes (13): ACTB, CAPNS1, CAV1, COL6A1, COL6A3, CORO1C, FBLN1, FKBP10, ITGB1, MAPK3, PDIA3, PTK2, TLN1
